Paper: PMC11139862
Source: Rummagene, which extracts columns of genes from supplementary tables. Genes are given as human symbols even where the study used another organism, and not in the table's order.

Column: 41467_2024_48821_MOESM1_ESM.pdf-0-SLC12A7
Genes (11): CRISP2 DDX6 DTX2 FAABTP HTRA1 KCNMB4 POLR1F SLC25A22 TP53BP1 YKT6 ZBTB33

Column: 41467_2024_48821_MOESM1_ESM.pdf-10-Unnamed_3
Genes (8): CCNDBP1 CD177 HK3 IL1R2 MMP8 PFKFB2 PLAC8 TNFAIP8
